Source: Rummagene, which extracts columns of genes from supplementary tables. Genes are given as human symbols even where the study used another organism, and not in the table's order.

Genes (114): LTF IAPP CALCA CHGA POMC SPINK9 SERPINA1 KNG1 CST5 FURIN SCGB2A1 BST2 B2M LGALS3 CST11 DCD VIP PRF1 S100A7 HRG KRT6C GAPDH ATP5F1B PLA2G2A SERPIND1 IFNL3 HAMP CXCL12 S100A12 PGLYRP3 DLC1 SLPI PRR4 IQGAP2 APOBEC3G CXCL2 DEFA5 HP RNASE8 PRG2 DEFA3 DEFB105B LACRT SPAG11B CXCL8 CST1 CST2 WFDC12 MUC7 RETN NTS S100A9 AZGP1 RNASE3 SP1 CLU LYZ ADM MX1 BPIFB3 IL26 DEFA1 SCGB1D1 HRNR FAU ANG IFIH1 F2 HTN1 GPR15LG RARRES2 LEAP2 SEMG1 TOR2A SNCA CTSG NPPB S100A8 CST4 CCL1 XCL1 GNLY PPBP ZG16B TSLP VGF CXCL1 TAC1 H2AJ CCL11 NPY APP REG3A KLK5 ROMO1 PI3 LCN2 AZU1 BPI BPIFA1 FLG2 PYY IFNA2 HMGN2 PIGR CSN2 GBP1 FGA LCN1 CAMP ISG20 DMBT1 PF4 GALP
Column: fgene-12-633050.nxml--Gene_name
Caption: regarding the type of validation of antimicrobial activity (experimentally validated or predicted) was introduced; **Table 2**  Antimicrobial and immunomodulatory proteins listed in the comprehensive human antimicrobial immunomodulatory peptide (UDAMP) databaseFAUADMSERPINA1SNCAAPPANGSLPIATP5F1BAZU1BPIB2MCSN2DEFB105BPRG2BST2BPIFA1BPIFB3CALCACAMPCTSGCCL1CHGACLUCXCL2CST11CST5CST4CST2CST1DEFA3DEFA5DMBT1DCDAPOBEC3GPI3RNASE3CCL11LACRTFGAFLG2FURINGALPLGALS3GAPDHGNLYCXCL1GBP1HPSERPIND1HAMPHTN1HRGH2AFJHIST1H2BCHRNRIFNA2IFNL3MX1IFIH1ISG20IL26CXCL8IAPPKLK5KRT6CKNG1LTFLCN1LEAP2XCL1LYZSCGB2A1POMCMUC7NPPBNPYVGFNTSDEFA1LCN2HMGN2PYYPGLYRP3PRF1PLA2G2APPBPPF4PIGRPRR4TOR2ATAC1GPR15LS100A7S100A8S100A9S100A12F2IQGAP2ROMO1REG3ARETNRARRES2DLC1RNASE8SALVSCGB1D1SEMG1SPINK9SPAG11BCXCL12TSLPSP1VIPWFDC12AZGP1ZG16B

Genes (173): SEMG2 CXCL6 BST2 DEFB1 CCL4 GAPDH CST1 MUC7 CST4 CCL11 DMBT1 DEFB105B CXCL13 DEFA5 MX1 DEFB114 CST5 RNASE8 DEFB112 DEFB125 SPAG11B CXCL3 IFNL3 SLPI HP FURIN LCN2 DEFB116 DEFB124 APP CXCL10 IFIH1 CCL13 CXCL2 DEFB106A DEFA3 NTS AZGP1 ADM VIP DEFB121 DEFB103A BPIFB3 HTN3 IL26 SERPINA1 IAPP PRF1 SERPIND1 TOR2A CXCL14 RNASE3 LGALS3 IFNA2 CXCL9 CHGA WFDC12 DEFB123 DEFB135 REG3A DEFB113 LTF ZG16B DEFB109B S100A9 DCD SCGB2A1 DEFB118 GALP DEFB107A PRG2 CXCL8 APOBEC3G GBP2 KNG1 CCL1 DEFB4A PYY DEFB127 CXCL1 SEMG1 KLK5 CCL28 SCGB1D1 PPBP CCL21 SPINK9 PF4 XCL1 CXCL11 H2AJ HTN1 RNASE6 CCL25 PGLYRP3 LYZ DEFA1 TAC1 FAU DEFB128 PRR4 DEFB104A CLU AZU1 CCL27 PGLYRP4 VGF SNCA LEAP2 ROMO1 POMC CCL22 HMGN2 HRG RNASE7 GBP1 BPIFA1 HRNR RARRES2 CTSG CCL20 CCL17 FGA NPPB BPIFB4 DEFB132 DEFB110 CALCA NPY GNLY S100A12 S100A7 CCL19 LACRT CST2 CCL8 CXCL12 DLC1 DEFB108B TSLP KRT6C CSN2 PLA2G2A DEFB134 FLG2 ANG CAMP DEFB119 ISG20 DEFB126 PI3 DEFA6 DEFA4 DEFB131A LCN1 HAMP DEFB130A SP1 RETN ATP5F1B CST11 CCL24 PIGR DEFB129 GPR15LG CCL18 BPI IQGAP2 DEFB136 F2 B2M DEFB115 BPIFA2
Column: Table_1.XLSX-Brain-Gene_Name; Table_1.XLSX-Blood-Gene_Name; Table_1.XLSX-CSF-Gene_Name
Caption: from the brain tissue, two datasets from the CSF, and two from the blood (**Supplementary Table 1**)  Click here for additional data file

Paper: PMC8113759
